Paper: PMC5884786
Gene lists read by software from the paper's tables and supplementary files (Rummagene). Names were converted to human gene symbols, whatever the organism studied; row order is not kept.

Column: 41598_2018_23918_MOESM2_ESM.xlsx-Feuil1-TargetID
Caption: Supplementary Dataset 1
Genes (296): SLC39A11, MEF2C, NRAP, HSPB8, SLC2A6, ARL5A, POLR1A, C1QTNF3, ARTN, MTUS2, PBX1, PTPRF, PARM1, MFAP2, SQOR, CD99, ADRA2A, RTL3, PDLIM3, BMP4, SRXN1, KDM5D, TOMM22, TM7SF3, IFIT3, MYH3, GBP1, DUSP2, PCDH10, METTL1, ISG15, AHCY, PTP4A3, TCEAL5, PIP5K1B, HYI, IPO9, EPB41L4A, LGR6, MAPK13, PAWR, COX6A2, PRDX2, FXYD5, WDR82, NLN, RBBP4, GJA5, EFS, SLC38A6, TIPIN, CD74, HAUS1, ITGB7, NIPSNAP1, LMOD3, TRNP1, EPHX1, IGFBP2, SATB1, KIF1A, CASP1, MPP7, HPCAL1, MRPL10, UNC45B, CLCNKB, ATP2A1, SULF2, YDJC, FASTKD3, EFNA5, ARPP21, LRFN3, PVALB, ADAP1, RFTN1, RGL1, ALOX5, DDIT4L, TNNI2, MSX1, UGT1A10, USP18, KLHL41, FMO1, IRX2, COQ2, GPX3, ASPHD2, RNF41, LRTM1, SP7, TTC27, RAB15, GBP2, PDRG1, RBFOX1, QRICH1, XDH, IGSF11, MSI2, MCM6, CLSPN, ST3GAL6, ACTB, SRPRA, H3-3B, OLFML2B, TMEM63B, NT5E, ADAMTS2, DCXR, EDNRA, MNDA, RGMA, FAM199X, INSIG2, COL8A1, CASP4, TRMT10C, MYL1, NOCT, CUEDC1, TRIM11, ACTN2, THAP4, FXR2, ACTG2, SOAT1, PNPLA1, ANK3, GIN1, NUDT7, TNNC1, NUDT6, SPARC, CSRNP1, PDGFRL, TIAM1, MYOM2, TNC, GSTA4, CCDC117, SLPI, EPM2AIP1, TMEM86A, AQP1, CDKN1C, NQO1, CASP9, ELP6, CXADR, ADAM17, TTN, CASQ2, SLCO4A1, STMN2, CCDC50, SRP9, GRB14, NEFM, COL18A1, TFPI, PHLDA3, SFRP1, SERPINE2, SYNPO, AMIGO2, MRPL27, SCP2, ART3, TNNC2, MYLK2, FGF10, MRPL35, FOXG1, ACTC1, SFRP2, TCEAL7, CCK, WDR6, RGS17, CSRP3, CHI3L1, CMPK2, TCEA3, UMPS, MRPS27, CAP1, PMP22, ITGB3BP, LAPTM5, UNC13C, TRIM72, EIF4E, FAM171B, THBS1, THG1L, PSRC1, ISLR, IGFBP4, CRABP1, FAM78A, RFX8, KLHL6, SPATA13, CCNG1, NSG1, SHOX2, IL11, NECAP2, ARV1, TRIP13, ATF4, DDX3Y, ADH7, SLC19A2, IGFBP3, TNS3, GDF15, FGF21, MGST1, MGMT, ZCCHC18, MYL4, ARHGDIG, NDN, CMAS, TPM2, RASL11B, TPMT, AQR, COX7A2L, GRAMD4, PTGIS, ICAM1, ANGPTL4, PES1, ADAMTS9, GRIA3, DUSP16, DEF6, NR1I4, CPTP, ACTA1, QPCT, TSKU, ENPP5, ZMAT3, MYL11, ELOVL4, KCTD12, KLK8, TSLIG1, MTHFD1, FBXO2, THY1, IFI27, OSBP, HOXD8, RSAD2, TNNT3, PDK4, GPNMB, COL1A1, BICC1, IL33, SCG5, MB, CTSH, SOX9, AHNAK2, TNFSF13B, TNNI1, GAL3ST2, VWA5A, MYH8, STC1, ADORA1, RPS3, GPN2, RPS6KA1, TNNT1, ESD, RAMP1, SMAD6, MSMO1, PCNP, IP6K2, RMDN3, CDO1, TAF6, HSD11B1, OGN, GTPBP2

Column: 41598_2018_23918_MOESM2_ESM.xlsx-Feuil1-ILMN_GENE
Caption: Supplementary Dataset 1
Genes (276): MRPS27, PRDX2, ARPP21, CSRP3, HPCAL1, SPARC, TRIM11, PHLDA3, RTL3, MRPL35, MYH3, THAP4, PTPRF, CSRNP1, IL33, TOMM22, KIF1A, PMP22, ACTA1, TNNT1, MYOM2, PVALB, ARHGDIG, MYL11, SRP9, ISLR, CCDC117, MRPL10, UNC13C, PIP5K1B, GTPBP2, CCNG1, H3-3B, HAUS1, GSTA4, COL1A1, GBP1, NLN, NEFM, MPP7, UMPS, SMAD6, IGSF11, PDGFRL, DEF6, UGT1A10, MGST1, RNF41, CDKN1C, NIPSNAP1, MB, SLC39A11, OLFML2B, MYL1, ELOVL4, GPNMB, IP6K2, FXR2, RPS6KA1, LGR6, ACTB, EDNRA, AQR, DCXR, CUEDC1, RAMP1, TSKU, EFNA5, TPM2, MAPK13, ARV1, GPN2, CASP1, BMP4, COX7A2L, RFTN1, ITGB3BP, PDLIM3, IFIT3, SYNPO, SRPRA, ART3, SLC38A6, CAP1, SATB1, WDR82, NQO1, THG1L, WDR6, EPHX1, RPS3, COL8A1, BICC1, ACTC1, LAPTM5, TNNI1, USP18, TM7SF3, DDX3Y, QPCT, FGF21, FOXG1, TTC27, TNS3, AHNAK2, PBX1, ZMAT3, ADAM17, RASL11B, TTN, GRB14, KDM5D, NRAP, SLCO4A1, TRIP13, GAL3ST2, MSX1, KLK8, HOXD8, ASPHD2, CD74, UNC45B, TMEM63B, THY1, MYLK2, ACTG2, CLSPN, AHCY, AMIGO2, PDRG1, SLC2A6, SHOX2, FBXO2, KLHL6, PAWR, SQOR, KCTD12, ELP6, FAM171B, IL11, THBS1, INSIG2, SP7, RBFOX1, TCEA3, DUSP2, CASQ2, IGFBP4, LRTM1, ICAM1, ACTN2, SCG5, ENPP5, SLPI, ANK3, RGMA, RGS17, MCM6, NUDT6, OSBP, FGF10, CASP4, ADAP1, MYH8, MGMT, COL18A1, SCP2, PCDH10, STMN2, ADORA1, TCEAL7, PCNP, RSAD2, HYI, GPX3, CHI3L1, LRFN3, RAB15, NR1I4, TNNI2, MSI2, XDH, TCEAL5, VWA5A, SOAT1, TRIM72, IGFBP3, TIAM1, SOX9, PDK4, NSG1, TNNC2, TNC, HSPB8, ESD, CASP9, PES1, LMOD3, MSMO1, AQP1, IGFBP2, TIPIN, DDIT4L, TNNC1, SPATA13, ATP2A1, TPMT, MRPL27, MNDA, DUSP16, GRAMD4, CMAS, ALOX5, ADRA2A, NUDT7, SERPINE2, RBBP4, EIF4E, MFAP2, GRIA3, TNNT3, GIN1, POLR1A, GJA5, C1QTNF3, ANGPTL4, ARTN, PSRC1, EFS, ZCCHC18, PNPLA1, ADAMTS9, FMO1, ATF4, PTP4A3, OGN, CTSH, IRX2, MYL4, TMEM86A, CXADR, ST3GAL6, SULF2, KLHL41, ADH7, GBP2, CDO1, TSLIG1, CLCNKB, IFI27, RGL1, EPM2AIP1, SFRP2, MEF2C, SLC19A2, CCDC50, FXYD5, COX6A2, TAF6, NT5E, HSD11B1, TRMT10C, MTHFD1, IPO9, PTGIS, CCK, GDF15, TNFSF13B, NOCT, ADAMTS2, TFPI, CRABP1, STC1, ITGB7, SRXN1, SFRP1
